Paper: PMC10120965 (part 2 of 2)
Source: Rummagene, which extracts columns of genes from supplementary tables. Genes are given as human symbols even where the study used another organism, and not in the table's order.

Column: pwac038_suppl_supplementary_table_s4.xlsx-siFOXP1-2_vs_siNC-Differentially_Expressed_Genes_DEGs_in_hCMs_upon_Silence_of_FOXP1
Caption: the one we had observed in aged CMs with snRNA-seq (Fig. S3E and S3F; **Table S4**)  Click here for additional data file
Genes (947): ENC1, SNX7, SGTB, CCDC68, MEF2C, ECI1, AMIGO2, PAK3, TRMT9B, ADAMTS9, OPHN1, TEX2, JAG2, HAS2, ZC3HAV1L, SELENOP, TIPE1, PLSCR5, PYGM, MLF1, ITM2A, SLC5A6, ARID3A, FGF1, SH3GL1, FZD7, PIR, ANXA4, C14orf180, AVL9, PHLDB2, PAPPA2, TTK, RAB3C, LRRN3, EXTL3, ADAMTS6, ART3, PCSK9, BRINP3, ITGB1BP2, NOL3, WDPCP, TRIP13, TAGLN3, NT5M, CRISPLD2, SEMA3C, IQGAP3, KLHL27, CCL2, WDFY1, OPRL1, ITM2B, PCOLCE, RAB9B, THSD7A, CAPN2, SLC26A9, LRRC75A, UNC13D, ATF4, KLHL13, CNOT6, TRAF3, LIX1, ADAMTS5, CPEB2, CD109, KIF2C, PDE1A, RCAN2, CHST11, PPIP5K2, POLQ, TMOD2, GRB10, PCSK5, CHRNB1, ABHD17C, ADM2, IRF6, FAM110D, G3BP2, SLC6A9, EFHD1, KCNK3, ABCA10, SCML2, LSM11, HSD17B12, H2BC21, GALNT17, BAHD1, CARS1, CADM1, MYH7B, TFPI2, RAB3B, PERP, AHNAK2, QSOX1, DYNC1I1, SLC6A4, CYP1B1, ADAMTS16, SOX4, UAP1, ICAM1, ANGPT1, PLCB4, EIF1AX, SUSD6, SEMA4C, FGF18, GATM, HEATR3, CYB5D2, ZNF664, KCNJ8, KIF18A, SPTLC3, MYOZ3, TMEM245, CHN1, ZNF280D, HSDL2, ERAP1, RNF103, ALDH2, DAGLB, COL14A1, PEG10, PHGDH, NAB1, MPZL3, ECT2, TOX, CHRDL1, HABP4, EEF1A2, PCDH18, UBE2C, GIPR, BCL2L1, ESPL1, LRRC4C, TTN, NAV1, LANCL2, NOLC1, BCAS3, L3MBTL4, GASK1B, MRS2, FBXO28, ESRRG, OTUD3, CDR2L, TP53I11, KBTBD11, CYLD, CRYBG3, ALS2CL, LIN7C, CPA4, SLC12A2, CPE, KIAA1958, MICAL1, CDCA8, FAS, ENPEP, MYPN, ACOT11, CDC25A, SEMA3A, RBPMS2, ANLN, GPR153, BMP2, CLIC5, DHRS9, RBFOX1, TMEM151A, GLDN, FDXR, PCK2, AARS1, TLR4, TFRC, MKI67, GTSE1, XYLT1, MARK1, OIT3, TENT5A, CLGN, AGO2, CALN1, ITFG1, PDGFD, CCDC85A, SLC22A17, CTNND2, NAV3, CHST14, UBE2J1, LRRK2, ZBED8, GALNT13, ETFRF1, B2M, GRIA4, SRD5A1, KHDRBS3, ATF3, RSPO3, PRMT6, MAPK1IP1L, CKAP2, RFK, PAK4, PSD3, TAFA2, SLC33A1, EPHA7, CDC25B, SHD, AREG, SLC2A12, FABP3, NEURL1B, PLXND1, MTURN, PHF19, TPRG1L, ANAPC16, HMCN1, CADPS, TUSC3, MYO1D, MICOS13, KLHL6, PRPF4, C1S, GPR173, CPPED1, PBK, NTRK3, HSPG2, PHYKPL, MFAP4, PCDH19, KCNJ3, LDB3, NUF2, GPR27, ARMCX3, BCL7A, ERBB4, SPAG16, WWC2, GFY, NUDCD3, CNTN1, DOK7, YIPF6, COQ7, ART4, ARHGAP6, TBCEL, PABPC4L, ATF6, GPR137C, PEF1, GSG1, CEND1, PGF, GNB4, F3, REC8, AKAP5, CIT, ID2, IGF2, SORCS1, PITX2, JDP2, UAP1L1, ABCA12, TP53INP2, ARHGAP45, CCNB1, PPIF, EPHA5, CTNNBIP1, SNRNP25, INKA2, ANKMY1, SLC2A4, TMEM87B, SERPINI1, MAGT1, TROAP, RMND5A, HAGHL, PLD3, JPH1, CASP6, COQ8A, HERC5, ZSCAN29, SETD1B, RSPH3, CDH8, ARHGAP25, MSMO1, NRAP, ELMO1, IER2, KCNMA1, EXTL1, H2AC6, RAP2C, PCDH1, NGFR, PLEKHG5, DENND5B, H3-3A, SLC35F6, GAREM1, PM20D2, MTHFD2, SLC7A2, ELAVL2, AKR1C3, C11orf21, SLC15A2, TRABD2B, CRHBP, SEMA3D, CEP85L, GANAB, RPS6KA2, XPR1, SERBP1, CHRM3, SLC5A12, ADGRD1, BTG1, SECISBP2L, SLC5A1, TECRL, TSNAX, CDC20, BMP2K, H4C8, MAD2L1, BRCA2, GPRIN3, ART5, THNSL2, REEP3, DRP2, ABCA5, RPS26, CTBS, DEPDC1, GDF15, SPOCD1, TSN, P2RY1, FZD1, RAB6B, GPD1L, SLC20A1, EDA, NOP9, NRXN1, SULF1, MID1, AURKA, EPCAM, UCP2, CORO6, ASPG, ZDBF2, TM7SF3, HECTD3, PSPH, GALE, CXCL6, NDC80, MAMDC4, FAM169A, KDR, APBA1, CXADR, MAFB, KCNQ3, MGAT4A, SEMA3E, CEP83, TUB, TRIM47, SOAT1, KCNA5, SYNPO2L, GFRA3, MYLK3, CBS, THSD4, LEFTY2, MALT1, LCN9, F2RL1, NFKBIA, ASNS, COBLL1, SAMTOR, SHANK1, RFTN1, TBX2, CMYA5, NRP2, MARS1, TRIB2, HAUS6, RGS2, SOBP, NECTIN1, TGFBR2, SPATA18, MAST1, ZFHX2, PI4K2B, DLGAP5, SPN, PRR11, EGF, CD46, KLHL28, STMN2, WDR62, SFXN4, ARHGAP4, DENND3, CFH, UQCR10, CEBPD, CUX2, HS2ST1, CASP10, ITGAV, RASEF, TMEM135, EFR3A, UQCRB, RASGRP3, GARS1, B4GAT1, IGF1, DPCD, CTSO, GCK, CASQ2, CACNA1H, MRFAP1L1, ATF1, TRH, PGM5, VPS54, CKS2, ARHGAP24, RPA2, ADGRL3, PPARGC1B, SPTB, ALDH1L2, EPHB3, CRADD, FOXM1, DEPDC1B, MYOZ1, EFL1, SLC1A3, ITM2C, SCG2, RMDN2, CTSV, BCL2L11, TMEM164, INHBA, SAT1, OAF, SLC7A8, KPNA5, GPC6, GRAMD2B, SCN1B, MDGA1, AMPH, SMCO4, INPP5D, CADPS2, ZDHHC20, MED25, GPAT3, KIAA1671, SYNPO2, FUCA2, ABHD13, BICD2, COLEC10, MUC19, MIIP, PLCB1, CXCL1, TAFA4, ANKRD46, ANKRD29, EMCN, RILP, RNLS, CDIN1, PLEKHM3, COL19A1, MAP4K4, SSBP2, MTFR1L, NCEH1, CENPE, PLPP3, PLA2G12A, UPP1, MAP6, OTUD4, HS6ST2, NT5DC3, TXNRD3, ELFN1, SLC1A5, MYLIP, SHCBP1, ITGA2, GPC3, PDE7B, TNK1, LAMC2, TOP2A, PTPRK, CDK14, TMOD1, R3HCC1, LAPTM4B, WWTR1, RBM38, DCAF11, EPAS1, TTC5, CSGALNACT1, CCSAP, EDNRB, MSS51, CLU, GCC2, RELN, GSKIP, MYH11, C1R, DYNLT3, SPX, CASP9, SPCS2, MYH7, TMEM41B, CDC42EP5, APC, SPINK5, ADAMTS15, ARHGEF6, COPS5, CXCL8, NUPR1, ARL2BP, ANKRD1, PHF10, BEX1, SPP1, ABCC9, KDELR3, PTGER4, GAS2L3, PKHD1L1, SULF2, SYT1, MYL7, COLQ, HACD2, KIF18B, FAM241A, TMEM64, TCEA3, ST6GALNAC4, C10orf71, ADRB3, EID2, TRNP1, SHROOM4, C3, MYLK, FRZB, FBXO33, FAM13C, PLPP7, ADAMTSL2, TLCD5, NDNF, SYT7, EGFR, GNPDA1, SLC26A2, RORB, BUB1, TNFRSF10D, GFOD1, B4GALT1, EFCAB14, RAB15, CXCL12, OSBPL10, GYPC, ASPM, ADGRV1, PPA1, CPT1C, PODN, ZFPM1, SLC27A6, LRRN1, UNC5C, PPIL4, HRK, PIP5K1C, SLC6A2, PIK3CA, LMNB1, DIRAS3, SLC35F1, MESD, ITPKB, RPRD2, SHISA2, CDC42SE2, PXK, ATE1, SLIT2, PLK1, LARS2, AIF1L, TLR2, GGT7, DTX4, PANK1, GINS1, PPP1R1C, IL32, NFXL1, SP6, NIPAL3, ENSA, PNKD, LRRTM4, SEMA6A, COL4A6, SH3BGRL2, NCAPG, MOXD1, DMKN, MTF1, SEMA6D, POLE3, GBE1, RASSF3, PPFIA2, SIK2, MGAT4C, SACK1D, TNNI3, LHFPL2, EHD3, CKB, EIF3C, ZNF385B, UNG, LANCL1, NOX1, ELOVL2, SLC30A1, OGDHL, PTCHD4, FKRP, CISD2, RHPN2, SLC7A5, KIF23, PPAT, TBC1D22B, SH3KBP1, TMEM120B, REPS2, RAB29, MED12L, CACUL1, ATP6V0D1, EPHA3, IARS2, ARHGAP11A, N4BP2, TMEM71, FREM1, ZNF804A, UEVLD, TOR4A, LSM1, ODAM, RAVER2, SVEP1, CAPN8, RAB3IP, KITLG, GALC, CEL, SLC6A1, KCNJ2, CFHR3, NR3C1, RXRG, ABITRAM, SESN2, PDE5A, SLC67A2, NCR3LG1, TYRO3, PSAT1, BBC3, FAM174B, DNAI3, CDK1, MRFAP1, A2M, TMEM67, PKDCC, RUNDC1, YOD1, HERPUD2, PRDX4, UBE2E2, CMTM5, GPR22, CALD1, PCNX3, DUSP10, PCDHB14, RMDN1, CNTN5, CACNA2D1, NEFM, PCDH9, ZNF385A, RAMP1, BLM, OLR1, CD36, MGME1, SYNJ1, RELB, PIK3R3, TPX2, PKIA, TNFRSF21, SLC1A4, PDE3A, ULK1, FOXP2, PLCL2, NPY1R, SHMT2, ACTR3B, KLLN, SLC16A14, STX12, CRYM, DENND4B, PIK3AP1, ACTC1, ACE2, MMP10, CHODL, AFAP1L2, TBC1D5, CIPC, MYRF, PI15, RALBP1, LAMB3, B3GNT7, ITPRIPL2, CALB2, NPNT, PTX3, MIMS2, CTSL, TARS1, NAV2, RASD1, SLCO1A2, OXTR, PSRC1, SLC7A11, XPO4, ABCB10, CEP55, ESYT3, QSER1, FRMPD2, NLK, NDUFB5, NIPAL4, IMPDH1, ACOT7, PRC1, ADAM15, CCNB2, MTX3, ANO8, TUFT1, TMEM35A, KLHL4, ADAMTSL4, MFN2, CCL21, GRID1, SEC14L5, TNMD, MYL3, ARHGEF10, RAB5A, PKIB, ATRNL1, KCNC3, C5orf46, RAI14, ZNF354A, SOX6, SLC16A1, ATP1B2, MDK, SPRY4, LAMA4, SEC61A2, NUSAP1, SYNGR3, MYOCD, AKR1C1, DLG2, TIMP2, IL4R, SLC3A2, ENOSF1, CDCA3, MEX3D, CHAC1, DGKH, FREM2, INTU, DENND10, ATP1A3, PCGF5, PLPP1, C1GALT1, AQP1, ST3GAL4, KIF11, SMYD3, KIF14, KCNQ5, PGBD5, RTKN2, STX6, SLC2A2, RAPH1, COL4A5, SLCO5A1, TGFBR3, RECK, KNL1, BMX, DNAAF9, DCAF6, ADM, APCDD1L, PITPNM3, LRRC17, OGFR, BCHE, ASPN, KPNA2, CBLB, FOXP4, PEX10, FAM234B, KCNIP4, CHCHD10, NUP210, GYG2, ZNF106, FGF7, CENPF, CRYAB, ARPC5, ARRDC4, CCND2, IGSF9, NUCKS1, DOCK4, STS, COL27A1, ZNF217, KCNK6, CSNK1G1, CCNA2, PCDHGC3, LRRC4, TNFSF4, RTCA, ARL4C, PPM1H, ITGB3, TM4SF1, ST3GAL6, ATP6AP1, ABCC4, SYT4, FOXP1, CD164

Column: pwac038_suppl_supplementary_table_s4.xlsx-siFOXP1-2_vs_siNC-Unnamed_1
Caption: the one we had observed in aged CMs with snRNA-seq (Fig. S3E and S3F; **Table S4**)  Click here for additional data file
Genes (948): ITGB1BP2, N4BP2, CDCA8, TFPI2, RASSF3, TMEM151A, H4C8, HRK, MDGA1, KLHL28, DMKN, PTPRK, MAD2L1, MMP10, CXADR, PCDHGC3, SPCS2, PTX3, SHISA2, PDE1A, PODN, LRRC4, SNX7, PPIP5K2, LAMC2, CEBPD, CADM1, CHODL, ASPG, SOX6, EFCAB14, GPC3, SLC16A14, UQCR10, HABP4, CARS1, FGF1, IL32, SLC2A2, KDELR3, CRADD, NUF2, PCDH1, KNL1, TRMT9B, KITLG, TMEM120B, COLEC10, RORB, CD46, ATF6, TMEM135, F2RL1, AQP1, PLPP3, MARK1, NDC80, ABCC9, NRAP, SECISBP2L, GCK, GGT7, NUPR1, TRABD2B, ITFG1, GFRA3, B4GALT1, KCNMA1, TMEM164, SLC7A11, PIR, FABP3, IQGAP3, ADAMTS5, MYRF, TGFBR2, MLF1, STS, TRIB2, FRZB, SLC26A9, TNMD, ARHGAP6, JDP2, IGF1, SEC14L5, SEMA6D, RAVER2, ANKMY1, PITPNM3, SYNJ1, C10orf71, SLC30A1, FBXO28, CDK14, AKAP5, SLC15A2, ELAVL2, TPX2, L3MBTL4, RXRG, THSD4, WDR62, PEF1, RPRD2, MAGT1, CPEB2, MICAL1, MYL7, TP53INP2, SEMA3C, XPO4, LEFTY2, QSOX1, KIAA1958, GLDN, BMX, POLQ, EID2, PAPPA2, CKB, SLC33A1, RPS6KA2, PI4K2B, RELN, ASPN, THSD7A, WDFY1, PRMT6, SPAG16, ZFHX2, BCL7A, TSN, EXTL3, LMNB1, INTU, NCAPG, BBC3, ST3GAL4, ALDH2, GSKIP, TNFRSF10D, TMEM64, TNFSF4, C5orf46, GFOD1, CMTM5, CD36, H3-3A, ZNF664, ITM2B, CBLB, QSER1, HAUS6, CIT, PYGM, TMOD2, EPHA7, SLCO5A1, OLR1, SPTLC3, AKR1C1, WWC2, HAS2, DAGLB, SLC6A9, PIP5K1C, COL4A6, PGM5, PLSCR5, PERP, ACTR3B, UNC5C, DENND10, DENND5B, TRNP1, PPP1R1C, SPRY4, TLR4, CAPN8, SORCS1, TAFA2, COQ7, MAMDC4, NOX1, PRPF4, WWTR1, KCNA5, ENOSF1, CSNK1G1, TRIP13, CACNA1H, OPRL1, AFAP1L2, PCSK9, CXCL6, GPR173, PBK, RASD1, TROAP, LSM1, YIPF6, ANLN, CTBS, NGFR, TMEM87B, EEF1A2, MRFAP1, COBLL1, MRS2, ARHGEF6, CRISPLD2, CRYM, HSD17B12, PABPC4L, ECT2, KPNA5, RMDN2, C14orf180, NOL3, GFY, KCNJ8, PSAT1, GCC2, GPC6, CCNB1, FUCA2, PGF, KIF18A, KLHL4, MTFR1L, H2AC6, SIK2, ATRNL1, TUB, MAP4K4, DOK7, CHRM3, LIN7C, GNB4, FREM2, CIPC, HEATR3, KDR, OXTR, KCNIP4, TPRG1L, RCAN2, UCP2, ST3GAL6, ABCA10, KIF23, ADGRL3, RMDN1, MGAT4A, ARHGAP25, PIK3AP1, KLHL13, UPP1, SLC7A2, PDGFD, ATF3, LCN9, PDE3A, FAM174B, PCSK5, ID2, GARS1, CRYAB, DLG2, TEX2, MED25, RASGRP3, KLHL27, CPE, CDC25A, FZD1, SLC2A4, AURKA, SOX4, EPHB3, MIMS2, ZC3HAV1L, DEPDC1, ALDH1L2, KCNJ3, CFHR3, SGTB, WDPCP, ADAM15, RAB29, CENPE, OSBPL10, HSPG2, FAM234B, HACD2, PLEKHG5, ABCA12, LAMA4, RGS2, CFH, RSPO3, PLD3, GDF15, RAB6B, EIF1AX, MTX3, ELFN1, SLIT2, THNSL2, MRFAP1L1, MTHFD2, LARS2, PEG10, ZNF385B, STX6, MESD, LRRN3, ATP6AP1, AMIGO2, ECI1, ARL4C, LRRTM4, SCG2, NT5DC3, KIF2C, CHST14, SEC61A2, RTCA, TNK1, STMN2, ANKRD46, SOAT1, CHN1, GAS2L3, SUSD6, FZD7, NUP210, ZSCAN29, CALB2, RPA2, SHROOM4, SNRNP25, MARS1, ARHGAP11A, ADAMTSL2, STX12, TMEM41B, MOXD1, SPINK5, ERBB4, ALS2CL, CRYBG3, CHN2, MFAP4, RASEF, KHDRBS3, PI15, TCEA3, PAK3, GPR137C, RNF103, TBC1D5, B2M, DYNC1I1, FAS, PCDH18, SACK1D, ACTC1, TMOD1, CXCL1, C11orf21, PHLDB2, RAMP1, SHMT2, MTURN, PPAT, ATP6V0D1, ADAMTS6, NT5M, CADPS2, ADRB3, ITPKB, SCML2, CXCL12, SP6, ANKRD29, CCNB2, ADAMTSL4, TIMP2, KIF11, SLC7A8, AMPH, ST6GALNAC4, GPAT3, UQCRB, PKDCC, GPRIN3, EMCN, PKHD1L1, MED12L, SHD, ITGB3, SPATA18, KLHL6, CLIC5, RBM38, LANCL1, ITPRIPL2, SVEP1, ADM2, MID1, ITGA2, EDNRB, TAGLN3, MYH7B, OPHN1, VPS54, DUSP10, GALNT13, RMND5A, GASK1B, NUSAP1, CNOT6, GPR27, ESYT3, PIK3R3, MYOZ1, CPA4, TM7SF3, FKRP, RHPN2, FAM241A, CHCHD10, CHRNB1, TP53I11, TRH, PLK1, DNAI3, NR3C1, ATP1A3, CXCL8, MGME1, PLCL2, PLPP1, SLC67A2, KCNQ5, SH3GL1, BCHE, SH3BGRL2, GPR22, EPHA5, DRP2, HS6ST2, COPS5, COL4A5, TENT5A, MPZL3, RPS26, H2BC21, HSDL2, GRID1, FAM13C, EFL1, BLM, INKA2, ZNF106, NOLC1, COQ8A, ANGPT1, UBE2E2, GINS1, CCSAP, PSPH, IER2, NOP9, CEND1, SULF1, ARRDC4, PCDH19, MYH11, ZNF217, CAPN2, CORO6, SPTB, TUSC3, GANAB, MYH7, NAV2, GSG1, FAM169A, XPR1, MAPK1IP1L, SLC1A5, SLC5A1, BAHD1, PLCB1, ANAPC16, SLC1A3, EPHA3, RAP2C, GYPC, SSBP2, NEFM, GNPDA1, SLC6A4, NAB1, ELMO1, SYT7, UNG, CD164, EFHD1, RSPH3, RAPH1, NUCKS1, ATE1, IGSF9, NTRK3, TAFA4, ITM2C, IRF6, CASP9, ACE2, SLC1A4, TOP2A, CCL21, NDUFB5, LSM11, DGKH, OTUD3, ART3, PSD3, BEX1, SLC35F6, CCL2, RAB15, SFXN4, SLC27A6, ITM2A, SELENOP, PPA1, UNC13D, ASNS, SLC6A2, MDK, CCND2, COL19A1, SLCO1A2, RILP, PDE7B, PM20D2, FDXR, ICAM1, CENPF, MYL3, SHANK1, SHCBP1, OTUD4, OAF, CACNA2D1, G3BP2, NPNT, SPN, EIF3C, GRB10, CHRDL1, GAREM1, CDK1, C3, CTNND2, CASQ2, PPFIA2, DTX4, TRIM47, RFK, SLC6A1, EHD3, MICOS13, TFRC, EPCAM, FOXM1, ETFRF1, TOR4A, PCOLCE, TIPE1, SLC5A6, CTSV, PSRC1, IMPDH1, IL4R, C1S, CCDC68, ADM, KCNK6, C1GALT1, LAMB3, TBC1D22B, NAV3, B3GNT7, EGFR, TBCEL, SRD5A1, SEMA6A, ARID3A, ART4, A2M, LAPTM4B, TLCD5, DCAF6, MKI67, SLC26A2, BMP2, MEX3D, PLEKHM3, CD109, PHGDH, ZFPM1, MYPN, SLC2A12, AREG, REEP3, KCNK3, DOCK4, RAB5A, KCNQ3, PXK, HAGHL, PHF19, UAP1, OIT3, C1R, PCDH9, BTG1, PLA2G12A, SEMA3E, FGF7, ARPC5, ODAM, JAG2, NCR3LG1, TTN, EDA, DLGAP5, LRRN1, MAST1, CSGALNACT1, ACOT11, FAM110D, KBTBD11, SYNPO2, PPARGC1B, SYNGR3, SPX, CYP1B1, IARS2, MSMO1, MYLK, LIX1, COL27A1, ITGAV, CDH8, SERPINI1, SERBP1, NRXN1, BCAS3, CADPS, SLC12A2, MAFB, APCDD1L, ZBED8, HERPUD2, RFTN1, SYNPO2L, AVL9, PANK1, CACUL1, TOX, SEMA4C, LHFPL2, CALN1, ESRRG, SETD1B, R3HCC1, RAB3IP, ANXA4, SOBP, CPPED1, CMYA5, BICD2, AGO2, PAK4, NDNF, CEP85L, FOXP1, FGF18, CLGN, CEP55, GYG2, DIRAS3, ADGRV1, PPIL4, ARMCX3, COLQ, F3, ENC1, HS2ST1, ATP1B2, ACOT7, FBXO33, KIAA1671, ARHGAP24, PEX10, GBE1, GATM, SAT1, ANO8, BCL2L11, TECRL, SCN1B, ULK1, SPP1, ZNF280D, PGBD5, ADAMTS9, FREM1, PCK2, ADGRD1, PDE5A, COL14A1, FOXP2, MTF1, AKR1C3, CHST11, ART5, AARS1, MIIP, GPD1L, FOXP4, RAB9B, ZNF385A, ELOVL2, PKIA, LANCL2, PITX2, ARL2BP, DEPDC1B, KCNJ2, AIF1L, TXNRD3, RUNDC1, CASP6, INPP5D, LRRC4C, TMEM35A, CDIN1, TTC5, MGAT4C, TMEM71, RELB, SAMTOR, GRIA4, P2RY1, DENND3, CDC42EP5, ABHD13, PLXND1, MYO1D, CDCA3, ATF1, CPT1C, BMP2K, CDR2L, TBX2, ABITRAM, NUDCD3, TNFRSF21, BRCA2, ASPM, CHAC1, ZDBF2, UAP1L1, ENSA, ABCA5, ARHGEF10, SMYD3, ARHGAP4, MYOCD, PHF10, CTSO, KPNA2, ESPL1, ERAP1, PNKD, BRINP3, DYNLT3, ABCB10, CTSL, ZNF804A, APC, MYLK3, CKAP2, PRDX4, RAI14, CCNA2, RALBP1, PPM1H, SLC22A17, TTK, HERC5, RECK, APBA1, PKIB, PRR11, DPCD, CKS2, SEMA3D, PPIF, INHBA, DHRS9, ZNF354A, SLC35F1, GPR153, KLLN, CBS, NLK, CDC20, TSNAX, DNAAF9, CNTN5, B4GAT1, CDC42SE2, CRHBP, NRP2, SH3KBP1, MALT1, CNTN1, TMEM67, MYOZ3, CYLD, SLC3A2, EGF, SLC20A1, UBE2C, LRRC75A, GIPR, TLR2, TNNI3, RAB3B, CEP83, ANKRD1, CEL, EXTL1, ENPEP, GALC, GALNT17, PTGER4, PIK3CA, TRAF3, GALE, SYT1, GRAMD2B, HECTD3, XYLT1, CISD2, JPH1, REPS2, TGFBR3, POLE3, PCDHB14, SYT4, PLCB4, SMCO4, OGDHL, PTCHD4, EPAS1, NIPAL4, CLU, ABHD17C, FRMPD2, PRC1, NEURL1B, OGFR, KCNC3, CASP10, ARHGAP45, CCDC85A, RBFOX1, MEF2C, LDB3, ADAMTS15, TMEM245, PLPP7, RAB3C, YOD1, MFN2, PHYKPL, AHNAK2, REC8, TARS1, CYB5D2, SLC7A5, RTKN2, MYLIP, SULF2, TUFT1, SLC16A1, SESN2, UEVLD, EFR3A, KIF14, SLC5A12, BUB1, MUC19, CALD1, NAV1, LRRK2, NPY1R, ABCC4, ZDHHC20, CDC25B, NECTIN1, NIPAL3, TM4SF1, DENND4B, ADAMTS16, UBE2J1, CUX2, RBPMS2, MAP6, GTSE1, HMCN1, PCNX3, LRRC17, NFXL1, TYRO3, DCAF11, CTNNBIP1, PCGF5, IGF2, SEMA3A, BCL2L1, MSS51, ATF4, NCEH1, KIF18B, RNLS, NFKBIA, SPOCD1

Column: pwac038_suppl_supplementary_table_s3.xlsx-Aging_Atlas-Aging-related_gene_sets
Caption: (AUCell) of fibroblasts demonstrated an activation of genes related to cardiac fibrosis (Fig. 3C; **Table S3**)  Click here for additional data file
Genes (498): RELB, SIN3A, IKBKB, BMP2, EEF1A1, POU1F1, VCAM1, RACK1, RB1CC1, HIC1, HIF1A, BRCA1, AKT2, CXCL2, BMAL1, BCL2A1, CXCL5, GSK3B, CREB3L3, ATG5, PML, ADIPOR2, UBE2I, COQ7, EIF5A2, AREG, MMP13, AGPAT2, ERCC8, CD9, PLCG1, EIF4E1B, SP1, TRIM25, NCOR1, XPA, CXCL1, ZMPSTE24, TP53, CAMK4, NFE2L1, PDGFRB, BCL2, EGFR, EIF4E2, IFNB1, NFKB2, BMP6, GSTA4, MMP3, TP63, MAPK8, RPS6KA5, AKT1, GRB2, FOXO4, MMP1, PLAU, APOC3, IGF1, ALDH2, MXI1, MXD1, TAB1, STAT5B, RORA, CCL1, DLAT, RPS6KB2, CD55, TP53BP1, TAB2, FOS, ATM, PRKACG, UBB, SOCS2, CFLAR, HOXB7, PRKACA, CCN2, TRAF6, IL2, TNFSF13B, ADIPOR1, MYD88, ATG13, CXCL12, PTK2, ADH5, XRCC5, APP, NRG1, CCL7, TNFRSF1A, GPX1, NR3C1, MTOR, IL1B, CAT, ENO1, NGFR, MAP3K7, MMP10, FADS1, SIRT6, TAF1, ADCY1, HSPA9, TIRAP, HGF, HDAC3, RPS6KB1, TSC2, TLR4, CSF2RB, PRKAG2, S100B, CARD10, APOE, CSNK1E, ELN, MSRA, DGAT1, BCL2L1, PIK3CB, RAE1, PRKCQ, MMP14, TMEM67, ERCC1, PIDD1, BTK, PCK1, PCNA, ERBB2, E2F1, CDC42, ATF6B, ERCC3, ZAP70, PIK3R2, RECQL4, GHR, NFE2L2, CLU, PYCR1, BCL10, CREB3L1, AIFM1, HTT, SESN3, PRKCD, IRS2, TNFAIP3, TRPV1, CALR, IL2RB, BDNF, MDM2, IGFBP2, HBP1, IL15, LEPR, CYCS, NCOR2, PIK3CD, STAT3, ATR, PSEN1, POLA1, BLM, STK11, TNFRSF10C, XIAP, ADIPOQ, CEBPB, PECAM1, SIRT3, APEX1, SLC13A1, PIK3CA, INSR, EPS8, VEGFA, CDKN1A, CAMKK2, PTPN11, PIGF, WNT2, EDARADD, FGFR3, KRAS, TXN, PLAUR, LEP, MAP3K14, UCP3, ABL1, TNFRSF11A, FGF7, HELLS, TBP, CACNA1A, GDF11, MAPT, ERCC4, TERF2, BIRC3, GCK, RAD51, TRAP1, POLB, HSP90AA1, UCHL1, BUB3, GPX4, GSK3A, SST, PROP1, MT-CO1, SOD2, PTGS2, SUN1, BIRC2, CISD2, MT1E, ESR1, MYLK, SSTR3, AKT1S1, PDPK1, HOXC4, PTEN, MYC, VCP, MVK, SYK, KL, PDGFB, ADCY8, NUDT1, PIN1, ADH1B, LMNB1, MMP7, MLH1, IL7, ULK1, CREB1, FOXL2, TICAM1, HK3, RB1, FGFR1, TOP2A, MAPK3, ERCC6, PLCG2, MAPK9, EIF4EBP1, TNFRSF13C, ADCY3, PRKCA, CCL20, RICTOR, GSTP1, MAP3K5, HDAC2, JUN, NOG, CXCL6, GSR, TFAP2A, BMI1, CREB5, SUMO1, EEF2, PMCH, TGFB1, SERPINB2, FAS, FGF23, AXL, HSPD1, FLT1, CCL4, PRKAA1, WRN, IL2RG, INS, TERT, EGF, HSPA1A, CREB3L2, IL1A, EHMT2, RFC4, ADCY7, IL1R1, CHCHD2, MAPK14, CDKN2A, PON1, TCF3, TNFRSF1B, CCNA2, PPARGC1A, GHRH, NFKB1, PPARA, SOD1, SESN2, CTNNB1, ADCY6, PRKAA2, ADCY4, BSCL2, RAD52, GRN, ADCY2, A2M, HDAC1, TOPORS, CDK7, FOXM1, DCTN1, IGF2, PRDX1, PRKCB, CETP, STAT5A, HSPA1B, PAPPA, EP300, CCL13, CBX7, PDGFRA, CNR1, IL6ST, IL7R, EIF4E, ATP5PO, PPARG, PSAT1, PRKAB2, DBN1, AKT3, TRAF3, CREB3, MMP2, HMGB2, CCL19, HRAS, GHRHR, KCNAB3, XRCC6, SHC1, IKBKG, NGF, FGF21, CCL26, PRKAB1, TIMP2, TNFRSF11B, TRADD, MED1, SQSTM1, KCNA3, PPM1D, IGFBP3, TOP3B, ERCC2, PTGES, CCL21, AR, PIK3R3, APTX, TRAF1, MIF, RELA, CD14, ITGA2, YWHAZ, NLRP3, TRAF2, CREBBP, TP73, PRKAG1, CXCL8, PRKACB, PTK2B, POLG, TOP1, APPL1, UCP2, FEN1, FOXO1, PCMT1, AARS1, TPP2, PIK3R1, RPTOR, HMGB1, GDF15, PPP1CA, PEX5, SNCG, RPA1, IGFBP1, GCLC, RIPK1, POLD1, FBP1, IGF1R, MAX, STUB1, CDKN2B, SESN1, ENO2, H2AX, EPOR, PRKDC, RIGI, SERPINE1, CHEK2, TNFSF14, JAK2, GTF2H2, HSF1, TRPS1, ADCY9, JUND, MMP12, CD40LG, PRKAG3, BUB1B, PTPN1, ATF2, CCL3, TOP2B, GSS, IRS4, SIRT7, GAPDH, UCP1, BAX, ADCY5, CREB3L4, TNF, GRIA2, EFEMP1, DDIT3, BAK1, ATF4, RET, SDHC, GH1, ALDH9A1, SIRT1, ERCC5, DLL3, TFDP1, HESX1, EHMT1, LMNA, HTRA2, IRS1, IL6, TSC1, PIAS4, PARP1, BRCA2, FOXO3, VEGFC, TERF1, CLOCK, CEBPA, HSPA8, CDK1, ATG101, EGR1, RHEB, CTF1, RGN, NRAS, TIMP1, C1QA, ARHGAP1, NBN, AGTR1, NFKBIA, TNFSF11, GCLM, SPRTN, LRP2, EMD, EEF1E1

Column: pwac038_suppl_supplementary_table_s3.xlsx-Cardiac_fibrosis-related_genes-Cardiac_fibrosis-related_genes
Caption: (AUCell) of fibroblasts demonstrated an activation of genes related to cardiac fibrosis (Fig. 3C; **Table S3**)  Click here for additional data file
Genes (82): COL1A1, POLDIP2, MMP9, GABPA, PDGFD, MMP7, TGFB1, MAPK3, ANGPT2, PARP1, GHRL, NFKBIA, TLR2, PPARG, CYBB, DPP4, GRAP2, NFE2L2, IL6, NLRP3, UTS2, AGT, GHSR, NR3C2, PLAU, ACE, FGF23, SERPINE1, IL33, NLRC5, EGFR, PLG, RNF19A, STAT3, AGER, FGF21, ACE2, WWP2, VEGFA, FBN1, REN, SIRT3, BRD4, CCL2, SIRT1, SLC5A2, CYTL1, SMAD3, SPP1, CCN2, PIN1, MFN2, PTEN, GJA1, MAPK14, ACTB, PPARD, TRPM7, EDN1, POSTN, DECR1, NOX4, TNF, HSD11B1, MMP2, MAPK1, DNMT3A, AHSA1, CRK, DMD, F2RL1, FN1, AGTR1, SMAD2, PLEKHA7, AIMP2, TGM2, SOX9, APLN, LGALS3, TACR1, VPS51

Column: pwac038_suppl_supplementary_table_s3.xlsx-SASP-SASP_gene_set
Caption: (AUCell) of fibroblasts demonstrated an activation of genes related to cardiac fibrosis (Fig. 3C; **Table S3**)  Click here for additional data file
Genes (162): H2AC4, IQGAP1, H2BC13, CDC23, CCL20, MAPK7, IL6, IL15, GMFG, H2BC3, H2BC1, WNT2, CXCL2, PTGES, IGFBP2, AREG, H3C1, H2BC5, SERPINE1, ANAPC11, INHA, CXCL5, H2AC6, GEM, FAS, CDK4, CDKN2A, H2AJ, MMP13, ITPKA, CDKN2B, BMP2, CSF3, ICAM1, IGFBP7, H3-3A, TNFRSF11B, TNFRSF10C, CSF1, NGF, HGF, VEGFC, CCL26, UBB, PIGF, CDC16, ANAPC2, ANAPC4, CSF2, CCL1, TGFB1, INHBA, EGFR, FGF7, NFKB1, ANAPC10, RPS6KA1, H2BC9, CCNA2, H2AZ1, TNFRSF1B, CDKN2D, CCL2, H2AC7, BMP6, IGF2R, MMP3, RPS6KA5, MMP10, H2BC21, CDC26, CXCL11, H4C1, CCL7, H2AC18, IGFBP6, H2AC20, RPS6KA2, IL13, UBE2C, ANAPC16, ANAPC1, H2BC12L, CDK6, CXCL1, EREG, ITGA2, VEGFA, STAT3, MAPK3, H2AC14, CDKN1A, IL1A, ANAPC5, H2BC26, IL6ST, MMP1, CDK2, CSF2RB, H2AX, IL7, CXCL6, FOS, ANG, RPS6KA3, H2BC12, GDF15, UBE2S, H2BC11, MMP12, H3C15, UBE2E1, TIMP1, PECAM1, ANAPC15, H2BC17, UBC, AXL, SERPINB2, CD55, MMP2, FZR1, H2BC14, PLAUR, MIF, JUN, TNFRSF1A, CCL25, H2BC4, TIMP2, MMP9, CEBPB, H2AZ2, EHMT1, CDKN2C, MAPK1, MMP7, IGF1, RPS27A, RELA, CDC27, FGF2, CCNA1, UBA52, ETS2, ANAPC7, UBE2D1, IGFBP1, CXCL8, CCL13, CDKN1B, ICAM3, EHMT2, IL1B, H2AB1, CXCL12, CXCL3, VENTX, CD9, CCL3, MMP14, H2BC15

Column: pwac038_suppl_supplementary_table_s3.xlsx-Heart_disease-related_gene_sets-Cardiac_hypertrophy
Caption: (AUCell) of fibroblasts demonstrated an activation of genes related to cardiac fibrosis (Fig. 3C; **Table S3**)  Click here for additional data file
Genes (84): FGF1, LIF, GSK3B, MT2A, AKT1, CCND2, SOX4, CABIN1, AHR, IL1B, MYBPC3, GRK2, FNDC5, DMD, IGF1, PIK3CG, TNNT2, ADRA1B, ATP2A2, STAT3, NKX2-5, PLD2, CYP2E1, TRPC1, HRC, HDAC2, PRKCB, PPARA, GAS6, UCP2, PRKAA2, MYOCD, SLC2A4, RRAD, PLD1, NPPA, CPT1B, AKAP5, GSN, SHC1, ROCK2, NPR1, BAMBI, IDH2, SOD2, RBCK1, RAF1, SIRT6, TBX20, POMC, AGT, TRIM63, MFN2, PPARD, ADRA2C, FHL2, REN, FGF2, AGTR1, HTR2B, HMOX1, SRC, ITPR2, ESRRG, PRKCZ, IL18, CYP1B1, SIRT4, CAV1, PLPP3, HIF1A, CYP1A1, NPPB, AOC1, GATA4, CAV3, HAND2, NOS3, TNF, EDN1, CTF1, ADRA2A, PRKCA, GLRX3

Column: pwac038_suppl_supplementary_table_s3.xlsx-Heart_disease-related_gene_sets-Coronary_heart_disease
Caption: (AUCell) of fibroblasts demonstrated an activation of genes related to cardiac fibrosis (Fig. 3C; **Table S3**)  Click here for additional data file
Genes (271): DUS2, ACE, MYL2, CD40LG, PTGS2, RETN, KCNQ1, LIPG, FADS2, DPEP2, ALOX5, PHACTR1, EDN1, GCOM1, ACAD10, HMOX1, ATXN2, ESR2, MUCL3, IL10, VKORC1, KCNJ8, HJV, HFE, GSTM1, LPA, ZC3HC1, DIAPH3, AR, FAM114A1, GABRB1, PLA2G2A, CD14, PPP1R12B, AGT, ITPK1, P2RY12, CCDC92, NFKB1, ASZ1, CDKN2B, NLRC5, PLCD3, DNAH11, COL11A2, IL1B, CHRNB4, NOS3, ANGPTL4, VDR, TCF21, TRAFD1, PLA2G6, CCL2, CR1L, POLK, ANGPTL3, IL6R, APOA4, ALDH1A2, FRMD5, SLC22A3, CFTR, PPARG, SKIC2, IRS1, CYP21A2, CST3, KCNJ11, SLC39A8, SLC22A1, BTD, ZNF165, MMP1, HLA-A, FLT1, CXCL8, BTN3A3, FNDC1, SFTA2, SERPINE1, TP53BP1, ABO, KLHL29, PLAU, LHFPL3, TSPAN8, SIK3, NOTCH2, CERT1, SLC17A3, SMG6, IL18, LIPC, GALNT2, SCARB1, COL4A2, NUTF2, WDR12, HMGCR, CSK, MIF, TMEM231, KIF12, BRAP, GCKR, GATA4, CDKAL1, ZNF831, HECTD4, APOA5, PON1, TNF, GABBR1, KCTD10, ADAMTS7, VWF, UBE2Z, MTRR, PLA2G7, NKX2-5, CRP, BDNF, CARMIL1, MPO, SEMA5B, SORT1, ANKS1A, FTO, THADA, GSTT1, SMAD3, MMP3, SERPINA5, LTA, PLPP3, MTHFR, MRAS, POLR3B, TLR4, CACNB2, ULK4, SUGP1, RNF130, NAA25, CXCL12, JCAD, CELSR2, ZCCHC8, CX3CR1, PON2, PROCR, ABL1, FHIT, MECOM, IL6, CETP, PLEKHA7, DNAJC5B, SCAND3, SELP, CYP2C19, RAD50, ABCG8, MAML3, APOE, LDLR, IL1RN, APOC3, OLR1, NR1H3, ALB, ABCC9, LOX, SELE, GLCCI1, TOMM40, CABCOCO1, ITGB3, SH2B3, PCSK9, REN, PLCG1, TNFRSF11B, HNF1A, APOA1, GPSM3, ZSCAN31, ESR1, APOB, BTN2A2, SLC30A8, GALNT7, POLR1H, LIPA, PSG1, TTC39B, PLA2G1B, THBD, SMARCA4, MTR, ITPR3, ZFHX3, BAZ1B, F2, SLC12A9, CNNM2, MIA3, MORF4L1, IGF2BP2, CCR5, FILIP1L, CAD, BCAP29, GLT1D1, STK32B, CYP17A1, KIAA0319, ATP2B1, ABCA1, LEP, MEF2A, TOMM5, HP, ICAM1, CD36, PECAM1, ADTRP, SLC17A4, PPARA, SIRT1, TRIO, CUX2, FADS1, AGTR1, CHRDL1, SVEP1, SHBG, IL17A, TCF7L2, HPGDS, VEGFA, ADIPOQ, RPH3A, AGER, GRHL1, SRRM4, JAZF1, ALDH2, CHDH, CMSS1, KIF6, CHRNA3, CDKN2A, ZPR1, HHIPL1, MMP9, DNM2, KL, MTHFD1L, CYBA, SLC30A3, TGFB1, HNF4A, PCIF1, LPL, ABCG5, MYZAP, MMP2, MACO1, DPEP3

Column: pwac038_suppl_supplementary_table_s3.xlsx-Heart_disease-related_gene_sets-Heart_failure
Caption: (AUCell) of fibroblasts demonstrated an activation of genes related to cardiac fibrosis (Fig. 3C; **Table S3**)  Click here for additional data file
Genes (305): MYH7, PCK1, PPARG, RETN, CYP11B1, ANGPT2, NR3C1, HIF1A, ACLY, IL6R, BAG3, CX3CR1, TBX20, SCN8A, MED1, FASN, NPTXR, VEGFA, NOS1, FBLN5, SOD2, HTR2A, ACKR3, SLC6A8, NGFR, TNFRSF1A, SLC30A3, EDNRB, ACAN, GJA1, TNF, ROCK2, NOS3, PLCD1, PPP1R1A, LGALS3, GCG, C1orf21, ATP2B1, UCP1, MME, PRKCA, VWF, ACTB, CORIN, DMD, ACE, DIO3, SLC9A1, TTR, GH1, TGFB1, MMP1, MMP8, KAT8, CCN2, CS, UCP3, LPAR2, OGT, AVP, CPNE5, CELSR2, ZCCHC8, ECE1, HMOX1, GHRL, SIRT1, GATM, RNLS, INS, ARRB1, PTGS2, IL10, FASLG, APOC1, PGF, IL1A, CELSR1, PPARGC1A, GPR42, GLP1R, OPA1, AGT, TP53, ITGB1, ANGPT1, ADRA2B, NR3C2, SIRT3, FKBP1B, CASQ2, BRS3, MMP14, EDN1, BNIP3, ANKS1B, HMGB1, PARP1, NRIP1, ALOX15, NPPA, TNNT2, CERT1, IL17A, DDR1, EPHX2, AGTR2, PLAT, LCN2, SCN5A, PON1, KCNK2, FTO, DYNLL1, NPY, CASP3, CFD, FTH1, PLD2, TOMM70, ALDH1A2, ACACA, ACADS, BIRC5, FSD1, TIMP2, CSF2, CSF3, SERPINE1, IL1B, PTH, NRG1, CYBB, CALCR, TIMP4, BEST1, BAMBI, ZGLP1, PIK3CA, REG1A, PDPK1, FAS, GCKR, APLNR, VPS51, ADAM17, HAND2, MDH2, APCS, CA5A, MSTN, TH, PDGFRA, PEBP1, ADIPOQ, GRK2, ACE2, CXCR6, ATP1A3, UCP2, XDH, MYBPC3, CCL2, FXYD1, PRL, CHDH, MYOD1, RYR2, APLN, PLN, PIK3CD, RAMP2, HP, ZFHX3, TTN, MMP9, CASP12, SOD3, NOX4, OTUD7A, HSPB1, PIK3CG, P2RX4, BCL2, IL6, FOS, MMP2, MMP13, CSRP3, SELP, HTR2B, NPR1, BAX, CYTH3, CHRM4, ARCN1, CRP, MAP2K7, DNMT1, BAZ1B, ERBB4, LMNA, TNNI3, TCF7L2, LIPC, IGF1, FSD1L, CALR, ELOVL6, POSTN, SOX4, SSTR4, ITPK1, MAPK14, MYH6, TUBB, FADS1, CAT, CXCL8, ADRB1, GRK5, GNAQ, PLCG1, S100A1, SLC8A1, OLR1, SCD, RAC1, PIK3CB, DSTN, PRKCB, NCAM1, ADM, FIP1L1, CST3, CXCL2, AGTR1, PTGS1, AVPR2, ENDOG, NFE2L2, CMTM7, CIDEA, UCN2, ZPR1, FGF23, SLC39A8, ALOX12, POMC, GSK3B, SIK3, REN, CHRNA4, DNAH8, DPP4, ENG, RBP4, MTPN, EHMT1, MAS1, ADRB2, TLR2, SRI, ADRA2C, PPP1CC, SOD1, TLR4, ALB, MAML3, ADRA1A, SEMA5B, ADRB3, POLK, AMPD1, SUGP1, BECN1, ERBB2, GRHL1, DSPP, FOSL1, FADS2, TNFRSF11B, NPPB, EDNRA, RFC1, IFNG, GDF15, ATP2A1, ATP2A2, HSF1, SLC5A2, ADAMTSL1, TIMP1, GPX4, TM7SF2, PRKAR2B, NOX1, GRK1, NOS1AP, KCNE1, LIF, PPARA, NOS2, NUBPL

Column: pwac038_suppl_supplementary_table_s3.xlsx-Heart_disease-related_gene_sets-Dilated_cardiomyopathy
Caption: (AUCell) of fibroblasts demonstrated an activation of genes related to cardiac fibrosis (Fig. 3C; **Table S3**)  Click here for additional data file
Genes (221): DOLK, ANKRD11, SGCD, DAG1, CASP3, GPX1, ERBB2, PPP3CA, MT-ATP6, ACTC1, ANKRD1, DSG2, POLG2, PHC1, FKTN, NR3C2, GATAD1, CAVIN4, ATP5F1D, VCL, CPT2, CRYAB, MT-ND6, SLC22A5, RAC1, MED1, HADHB, MYZAP, JUP, TP53, GABRD, SCN5A, NKX2-5, HAMP, SELENON, ACTA1, TUBB, ILK, UCP1, PPCS, AGT, WDR12, DNM1L, TCF7L2, ZBTB17, ESRRB, LDB3, MYH7, LIMS2, SCO2, NPPB, DICER1, TCAP, TMEM43, CENPF, HCCS, AGTR2, PSEN2, PTGER4, LAMA4, MYH6, ACTN2, MYBPC3, RERE, ADSS1, TNF, TERT, PTPN11, SDHA, NEXN, SYNE2, PROX1, COX7A1, NEBL, HACD1, TNNI3K, TWNK, TBX20, PLN, TPM2, RRM2B, EGFR, SHBG, HADHA, AXIN2, MYL2, RBCK1, POMT2, ABCC9, CSRNP1, CEP85L, LAMB3, SIK1, FHL2, MAS1, BAX, TSFM, MT-ND4, MIPEP, COL7A1, SRF, LAMP2, ITGA7, PPP1R13L, MT-ND2, XK, MYOCD, SGCB, HAND2, RAB1A, PDLIM5, RENBP, SLC25A4, HSPB7, TPM3, HMGCL, MYPN, ATM, MDM4, SURF1, CTNNB1, TNNC1, CTSV, NDUFAF3, CAP2, BOLA3, CSF3, DNAJC19, KAT6B, LAMA3, ACTB, NDUFB11, TMPO, ACAD8, ACAD9, NR2F2, CD36, TPM1, ADD2, BCL2L1, MMP1, YME1L1, HADH, RUNX1, IL10, KCNAB2, RYR1, CXCR3, PDCD1, RPS6KB1, TMOD1, ADCY5, NCAPH2, DHX16, BAG3, GCOM1, ALMS1, CASP9, CHKB, SDHAF1, GLB1, MRGPRD, ACADVL, TXNRD2, DPM3, RXRA, TAF1A, MT-ND5, TTN, NDUFS2, RAF1, ITGB1, BCL2, KCNE1, LMOD2, LAMC2, SYNE1, PRDM16, ADRB2, CSRP3, DMD, EPG5, NDUFB8, CASP8, LRRC10, SLC12A2, MGME1, AGTR1, TNNT2, MT-ND1, NPPA, CXCL1, SDHD, SKI, COX7B, PSEN1, ABRA, MT-ND3, TNNI3, POLG, TIMP3, FAS, SLC2A10, HJV, GNAQ, LMNA, DSP, FASLG, FKRP, MAP3K20, PPARGC1A, FASN, SOD2, SPEG, DES, EYA4, RBM20, PGM1, PKP2, SNAI1, ADRB1

Column: pwac038_suppl_supplementary_table_s3.xlsx-Heart_disease-related_gene_sets-Ventricular_fibrillation
Caption: (AUCell) of fibroblasts demonstrated an activation of genes related to cardiac fibrosis (Fig. 3C; **Table S3**)  Click here for additional data file
Genes (52): SCN10A, ALG10B, ABCC9, CACNB2, CLCNKB, MYBPC3, KCNJ18, SCN3B, PKP2, KCNE3, GABRA3, SLC4A3, CALM2, ACE, ACTA1, KCNE1, SCN2B, SLC12A3, EPO, TRPM4, KCNQ1, AKAP9, SCN1B, GPD1L, SNTA1, ACADVL, RANGRF, KCNJ8, KCNE2, HCN4, TNNC1, CALM1, TANGO2, CACNA1C, KCNH2, SCN5A, MYL3, CACNA2D1, INS, ADORA1, KCNJ2, DPP6, FKBP1B, KCND3, SLMAP, KCNE5, GYG1, NDUFB11, RYR2, PLAU, CACNA1S, DSP
